Paper: PMC5180213
Source: Rummagene, which extracts columns of genes from supplementary tables. Genes are given as human symbols even where the study used another organism, and not in the table's order.

Column: srep39831.nxml--Candidate_genes
Caption: (Supplementary Table 8). Six of these variants were found in more than one child (**Table 4**)  Homozygous deleterious variants in genes associated with inflammatory bowel disease that were present in more than one child and not present in adults or healthy controls as homozygotesVWA1LMTK3INO80C2orf16SLC26A6NOD2
Genes (19): SEMA6D, CYLD, ZMIZ1, TFDP1, NOD2, HLA-DQA1, KIF5C, SCAF8, DKK2, CCR6, ADAMTS19, BRD2, NRIP1, ATG16L1, SREK1IP1, SNX20, VSX2, CNIH3, HLA-DRA

Column: srep39831.nxml--Gene
Genes (6): NOD2, INO80, VWA1, LMTK3, SPATA31H1, SLC26A6

Column: srep39831-s2.xls-Table_S4-Unnamed_61
Caption: Supplementary Tables
Genes (44): NRIP1, ASB17, ENPP2, KIF5C, GRAMD1B, RYR2, PDIA5, SLC13A3, SNX19, TRIM40, NFKBIL1, CYP2C8, GPSM3, INPP4B, SNX20, CNIH3, TFDP1, NOD2, LRRC71, MMP24, VSX2, SORCS3, RASAL1, IRGM, TNFSF8, BRD2, CDH13, HLA-DRA, ZMIZ1, ATG16L1, CD36, CCHCR1, KIAA1614, CYLD, TRAPPC9, KIAA1217, CAMK1D, ADAMTS19, HLA-DQA1, IL10, SEMA6D, SREK1IP1, ETV6, RBM47

Column: srep39831-s2.xls-Table_S4-Unnamed_63
Caption: Supplementary Tables
Genes (46): RASAL1, BRD2, DKK2, SNX19, VSX2, ASB17, RYR2, PDIA5, CNIH3, INPP4B, CYLD, SNX20, NFKBIL1, GPSM3, TFDP1, TRIM40, HLA-DQA1, MMP24, TRIM15, CCR6, ADAMTS19, CCHCR1, RBM47, ENPP2, TSBP1, TRAPPC9, KIAA1614, SORCS3, SEMA6D, TNFSF8, ETV6, IL23R, ZMIZ1, CD36, SREK1IP1, NOD2, NRIP1, CYP2C8, KIF5C, ATG16L1, KIAA1217, CAMK1D, SLC13A3, HLA-DRA, CDH13, LRRC71

Column: srep39831-s2.xls-Table_S4-Unnamed_65
Caption: Supplementary Tables
Genes (22): SCAF8, CACUL1, KRTAP25-1, EPC2, ARRDC4, PYURF, ADAM28, MIPOL1, ADCY1, ADAMTS8, ASB17, WDR72, CTSE, PRDM5, DPPA2, ADCY7, CDX1, SLC36A4, TBC1D19, KHDRBS3, USH1C, C4B_2

Column: srep39831-s2.xls-Table_S6-Unnamed_5
Caption: Supplementary Tables
Genes (651): DECR1, INO80, SLC60A2, AHRR, DNMT3B, CAMKV, TTLL10, RPAP1, TCF19, PLB1, HEATR6, TNFAIP3, ZFP36L1, TTLL9, TRAIP, SLC34A1, GAL3ST3, SRRT, PTPN1, LTK, PF4, CDKAL1, FCGR3B, ZC2HC1C, NME6, MST1R, C2CD4D, FCGR3A, BAD, ZMIZ1, SP140, ENTREP3, ZBTB46, HOXA3, TDRKH, ZNF589, NFKBIL1, EIF3G, HSPA6, RAVER1, PLTP, HIF3A, ASXL1, LIX1, SYNPO, TNIP1, EIF2D, CCDC121, CSF2, LINGO4, DDX59, LMAN2, MPZ, RCL1, PUS10, MARS2, SF3B2, POFUT1, NEXN, FASLG, ASH1L, TAP2, RORC, RASIP1, LIF, ARPC1B, IL15RA, EDEM2, DBP, GARIN1A, PHLDB1, DNMT1, SPRED2, PEPD, PPAN, PPP1R15A, IL33R, SLC44A2, SULT1A1, SUPT7L, CATIP, DVL1, CD5, ZNF512B, SPIRE1, CAMTA1, SNAPC4, RNF123, ITIH3, GDF5, HTR6, IRF8, GCG, EPHB4, R3HDML, PLEKHH2, KCNQ2, ABCA7, EFR3B, FOS, TMCO4, SPATA31H1, REG4, CNNM1, ARHGAP30, MGAT3, DPAGT1, ZSWIM1, PARD3, CTDSP1, EMSY, CUL2, GHDC, SH2B1, NCOA1, MMP9, CAMP, DBN1, LMNA, TKT, HOXA7, QSOX2, TNFRSF6B, ERRFI1, MAB21L4, LCN10, JPH2, WSB1, PFKL, LRRK2, RPAP3, INAVA, KRTAP5-3, NCKIPSD, SLC30A3, RAPGEF6, CTSA, GON4L, STIMATE, UCKL1, GRWD1, LRP3, AMZ1, STRN4, WDR6, FCGR2B, KRI1, NUDT22, MS4A15, DYNC2LI1, CARD11, ATAD3C, IL24, NIT1, TMBIM1, ZC3H7A, PDAP1, SPMIP7, TMEM278, ZNF764, TRAF3IP2, NDST2, KPNA7, PARK7, STAT5B, CEP76, IQGAP1, EVX1, EIF6, EIF2B4, ARID3A, B4GALT7, SNX17, IQCH, NEURL2, SCAMP3, PNMA8B, AP4B1, DGKD, ADAD1, FUT1, ASCC2, SEMA4A, ZNF48, SP110, MAML2, ENDOU, DAP3, ITIH1, CATSPER3, NTN5, PWP2, HOXA1, CAD, RASGRP1, ICAM5, GP6, BEST1, CREM, CNN2, IFNAR2, PCOLCE, DNAJC4, UPK2, IFIH1, SULT2B1, SH2D4B, KIR3DL2, EIF2B2, BRD7, BANF1, SLC9A4, CCDC136, USP37, KCP, CLK2, ZGPAT, NUCB1, KIF21B, NEUROD2, SLC22A5, BTNL2, PGAP3, FCRLB, ATXN2L, CDH22, SF3B1, ZFP90, RIIAD1, SPHK2, FADS2, CTSD, E2F3, NFKB1, CCNL2, KRTAP5-5, CCDC116, AIRE, RNF145, NOD2, S1PR2, PLEKHA4, EGR2, TRPT1, TM9SF4, ANKRD13C, PLAGL2, SEC16A, TSLIG3B, TYK2, FLRT1, HORMAD2, COG5, TRIP6, PTPN22, PTPRK, ADK, INPP5E, ZNF335, GARIN1B, GRB7, SLC7A6, OR5B17, SLC1A5, YDJC, CDC37, KIR3DL3, RSL1D1, CENATAC, PSMG1, SBK1, ANKMY1, CXCR2, TBC1D10B, CDH1, CCDC82, VWA1, GART, BACH2, EFEMP2, CACNA1S, AQP12B, FNIP1, PRXL2B, DALRD3, IGFL1, ZBTB40, USP19, SMAD7, C3orf62, TUFT1, GPSM1, COASY, ESRRA, THEMIS, FNDC1, CNTF, KCNH4, CACNA1I, PNMT, SLC26A6, RELA, DAP, PFKFB4, SBNO2, NYAP1, SIPA1, HNF4A, IFT172, HDAC7, KCNK10, PSMG2, GPBAR1, NEK9, S1PR5, USP4, TSPAN14, IZUMO1, FUCA2, BLTP1, PRKD2, COQ10B, RAB3IL1, CHP2, SLC11A1, ZNF513, PEX13, ICAM1, PCDH12, DNLZ, ITLN1, COL7A1, PER3, SERINC3, SLC22A11, RPS6KA4, NECTIN4, RAD51B, CDHR4, NBN, ATAD3B, TSKU, INKA1, IL10, TTYH3, ARHGEF2, IL23R, KHDC4, SLC26A4, RNPEPL1, POFUT4, TNC, CD226, GPR65, DAGLA, LILRB1, SMPD3, ZPBP, TUBB1, CELSR3, TXK, FCAMR, TRRAP, RTEL1, APOBEC3D, TFR2, GSDMC, SUN5, KIF3B, HYOU1, VPS37C, P4HTM, CAMSAP2, PCP4L1, KIR2DL1, CCDC88B, ATF4, OR5B21, ATAD3A, ATP2A1, EIF5AL1, FBXO24, PRR14, R3HDM4, AMT, MLH3, POU5F1, NLRP2, ZNF689, FRYL, RNF186, STARD3, GPR137, CTIF, DOCK9, LRRC32, ANXA6, ZNF747, ZP1, RGS14, ACTN1, KISS1R, CALU, MMEL1, IQCE, AGPAT2, LRP6, FLNC, PHACTR2, ITSN1, FADS3, CDH3, NSD1, CYLD, GPN1, CAPN10, LMTK3, RPS6KA2, ZNF831, GRIN3B, CEP72, DCLRE1B, PCNX3, SLC39A11, MRPL23, RNASET2, SLC9A2, SULT1A2, CLN3, ANKRD55, SEPHS2, KIF1A, IGFL3, HCN3, FBXO36, AGRN, TMEM132A, RETREG3, SDF2L1, THADA, TSC22D4, BABAM2, ENTR1, BLM, HOXA9, FDPS, MIER1, TBC1D10A, DCTN4, TAP1, GPX1, DAG1, GTF3C2, CFTR, ZPBP2, ATP6V0A1, TUBD1, MAP4, PIGR, PNMA8A, USP34, CCL8, PANK4, CRB1, PSMB9, PLXNB1, ACHE, IMPDH2, DDC, CBLL1, BCL9L, CBARP, ASZ1, PLCL1, SART1, SRCAP, ADCY3, PMPCA, STIP1, OR5B3, PEX10, LRCH4, GPR35, PGA3, DHDH, ERN2, ZNF771, OLIG3, PTGER4, ZMAT5, IHO1, TRPM2, HOXA2, AP1M2, TPD52L2, S100A11, LNPEP, NOTCH2, TNFRSF4, SPATA25, EPHA8, SLC7A10, PALB2, OVOL1, OSM, MTMR3, SHISA5, PLA2G2E, GPR18, MANBA, ACTL6B, MYH7B, ATP6V1G1, TAS1R3, AUH, KCNK4, REV3L, PACS1, KIR3DL1, SLC7A6OS, FCHO2, CCL11, ADCY7, ANKRD33B, INPP5D, IP6K2, BANK1, VPS11, KCNH7, NOL4L, IL1R2, BOLL, ASIC2, FAP, TXNDC11, MUS81, DUSP12, RTTN, SANBR, EEF1A2, ARHGAP45, EXOC3, SYT7, USP40, BRAT1, DYM, PSORS1C1, SACK1C, CRYZL1, IDE, EPS8L1, PRMT7, SLC5A6, CLEC16A, NR5A2, RAB5C, NOS2, TM9SF2, CATSPER1, INSL6, NGEF, ZAN, FITM2, SGF29, KCNJ14, CD2BP2, SPRY4, LAMB1, LYZL2, PCIF1, GNB2, IL31RA, STAT4, MED16, ICAM3, C2CD2L, RUFY4, UBAC2, EGFL7, AGXT, PPP1R14B, LAMB2, SLC22A12, DNAJC5G, PLAU, LAMB4, CEP192, IL12B, ZNF785, SRMS, CXCL8, ACAP3, PRDM1, RPS6KB1, THAP12, FIBP, SACK1E, CCDC86, BSN, GPATCH1, HOXA6, DCTPP1, DOK3, MAGI3, PLK1, GSDMA, DLD, TULP2, NOTCH1, STAT5A, B3GALT6, C5orf24, SEC24C, PSMD3, PTRH2, RFTN2, SLC39A8, PDGFB, TSBP1, VIL1, CELF3, BRWD1, ABCG5, TUFM, SMAD3, MORN1, MXRA8, SNX27, SON, UBA7, WNT4, RAD50, FURIN, GIGYF1, RNF14, ANKRD16, JAK2, ERBB2, PFKFB3, SLC15A3, TMEM171, CEP250, AP5B1, NKD1, GSDMB, SCNN1D, TRAPPC4, BPIFB2, MST1, RAPGEF3, OTUD3

Column: srep39831-s2.xls-Table_S7-Unnamed_5
Caption: Supplementary Tables
Genes (517): GSK3A, NFKB2, POLR1C, ABI2, DEFB110, CD3D, IL5RA, NUP155, TSC2, TRIM56, CYLD, IRF8, TLR2, NUP98, HUWE1, PSMD13, ERBB2, MAPK7, ARIH1, NOD1, CUL7, TRIM26, TRIM36, FGF5, SOCS2, POLR3C, SH3KBP1, TIRAP, FBXO27, VASP, PDGFRA, IRS1, SIRPB1, NFKB1, ELMO1, ADCY5, PHLPP2, PLCG1, PRKAR2B, AP1B1, TUBB6, KIR2DL1, CLEC7A, MAP2K3, GBP6, PLCG2, DCTN1, KPNA7, PPM1B, SQSTM1, ACTR3, ERBB3, NUP93, ACTR1A, PSMD6, CYFIP1, CENPE, POLR3B, CDKN1A, RELA, DUSP6, ADCY7, BAD, GAB1, IFNAR2, ACTR1B, CSF2RB, RPS6KA2, BAIAP2, CHUK, CAMK2D, MYH2, ATG7, MYO10, C8A, ANAPC2, TICAM1, MAPK12, CRTAM, PRKCSH, RASGRP1, JAK1, YWHAB, KIF26A, MGRN1, HBEGF, SEC24C, ITGA4, PDE1A, POLR3A, WSB1, KIF15, LRRC41, MTOR, KIR3DL1, PLD2, RNF25, LNPEP, NUP214, MAPK8, ICAM1, LCP2, PLD1, KIF3B, CD36, FGFR4, SRMS, CR1, CD96, WAS, CD160, UBE4A, TRIM6, ADAM17, RNASEL, C9, SPSB1, IFNA5, LILRB1, SFTPA1, PIK3C3, SIGIRR, NOD2, ANAPC10, RNF123, PSMD3, CALR, TPP2, NCAM1, CD28, DYNC2LI1, TAX1BP1, PSMD8, KLRC2, MRE11, GAN, LILRB5, KIF18A, GBP3, PIK3R2, TRIM32, PSMB6, XRCC5, RAPGEF1, C6, CD14, PRKCE, FBXO4, RIGI, OSBPL1A, LBP, JAK3, ITPR3, CANX, FCN2, PLD3, KPNA3, NLRP4, ASB2, IRS2, TYK2, PSMB11, CSF2, ART1, HECTD3, RANBP2, NUP88, ADCY6, CARD11, UBE2Q2, NFATC1, XAF1, KPNA2, C4A, ENAH, PSMB2, MYO5A, NUP188, INPPL1, SEC24D, KITLG, GH2, IRAK3, MAPKAP1, JAK2, TAB3, FCN1, NUP160, PLPP5, ITPR2, MAP2K7, PDGFB, GPR75-ASB3, SEC61A2, UBR4, DTX4, ITGAV, DYNC1LI2, ASB10, PTPRC, PPP2R5E, CFH, TLR9, EGF, CD74, CD207, CALM1, ERBB4, IFIH1, ASB9, NUP107, KPNB1, MYO1C, EGFR, ITPR1, FLNB, EGR1, MADCAM1, DAPP1, CYFIP2, DHX58, ANAPC4, PRKACB, PELI3, NUP42, MAPK13, DEFB135, CTSC, KIF22, FGF22, DCTN4, SIGLEC14, FCGR3A, DCTN2, CYBB, FOS, ITGB7, DHX36, AP1M2, ASB18, NFATC2, RPS6KA5, UNC93B1, RACGAP1, UBE2E3, TUBA3C, PSMD10, AGER, PPP2R1B, CTSB, CFI, NEDD4L, TXK, ADCY1, IFI35, CTSD, MAPKAPK3, NUP54, WIPF2, DNM3, SEC31A, RNF6, RNF135, KLC4, TRIB3, UBE3B, CTSA, NCF4, PSMB9, IRAK4, TLR4, WASF3, TRIM21, RNF144B, TAP2, IRAK1, KIF3A, RPS6KB2, TRIM10, ORAI1, NUP133, SIKE1, ICAM3, CTSF, MYO9B, AKT2, PRKG1, RAPGEF3, DZIP3, LILRB3, FBXO44, MAP3K1, RBSN, CD34, ARPC4, PTPN1, EIF4G1, SRC, PSMC4, CUL2, ASB16, RIPK3, INPP5D, TAB2, IKBKE, PTK2B, MRC2, GBP5, PHLPP1, KIFAP3, C1QA, IFNA14, RAPGEF4, PIK3CA, TRIM68, ASB4, KLHL20, ADAR, DDOST, NLRX1, EIF4E, C8B, CREBBP, PSMD1, HSP90AA1, FBXO17, SOCS3, FGF8, TRIM62, PIK3CD, KLHL13, TNIP2, C1S, PELI2, SKP2, TRIM11, RAP1GAP, CIITA, UBE2D4, TRIM9, CFB, CDC27, NUP58, PRKDC, TRIM25, SELL, KIF2B, CD80, TREM2, RNF220, DEFB129, ADCY8, ADCY3, TXNIP, NUP210, NLRC4, TPR, RNF111, UBA7, BLNK, IP6K2, DEFB118, AKT1S1, TYROBP, HERC5, AGO4, TRIM35, NLRP3, MOV10, TRIM63, UBE3C, MASP1, DYNC1I1, NRG3, UBE2F, YES1, C5, TRIM22, CGAS, CDH1, DCTN6, FYB1, C1QC, TLR5, TANK, RASGRP2, MAP3K7, KIR3DL2, KL, KIF2C, NLRP1, DTX3L, STAT5B, CD226, RICTOR, CD209, TBK1, HERC2, WWP1, IL1R2, FCER1A, NCF1, PSMD9, NUP205, AGO3, FGF6, SFTPA2, TNRC6C, KIF4B, SEC24B, PSMB1, TAPBP, DEFB128, OAS3, SH2B1, FGFR3, MLST8, PTK2, ABL1, P2RX7, WASF1, PLA2G6, KIF20A, PSMA3, SIPA1, NUP35, PTAFR, IL2RG, IL7R, AP1S3, ANAPC5, ITGB2, TKFC, MX2, HSP90B1, UBE2O, KLB, JUN, CISH, MASP2, ASB6, RELB, CD81, NRG2, MYH9, MS4A2, ASB11, STAT2, TUBB4A, TNFAIP3, TRIM29, TUBB1, SAA1, ITGB5, VAV2, BLK, DYNC1H1, VTN, USP18, CBLB, RASGRP3, AHCYL1, PIK3R4, PDGFRB, IRF7, NECTIN2, MAVS, CD274, PRSS3, RILP, PSME4, C2, TRIP12, ASB12, ASB13, PSMD5, AP2A2, AGO1, OAS1, CTSK, WIPF3, IFIT2, ZBP1, NEDD4, PJA2, DYNC2H1, SPTBN2, NRG1, STAT5A, FCN3, TNRC6A, CDC23, TRIM45, ADCY9, NLRC5, C7, NCKIPSD, SEC61B, SH3GL2, STAT6, ADCY4, TAP1, UBR1, FCGR2B, IFNA10, DEFB125, FGFR1, HAVCR2, TRIM3, PSMA8, PRKACA, PDE1C, LILRA1, GBP1, AP2A1, GRAP2, STIM1

Column: srep39831-s2.xls-Table_S8-Unnamed_5
Caption: Supplementary Tables
Genes (28): SLC26A6, ZNF831, RASIP1, LNPEP, AGRN, SULT1A1, NOD2, C2CD4D, VWA1, PEX10, KCNQ2, INAVA, IFIH1, CD226, FCGR2B, INO80, SMAD3, MXRA8, CAD, SPATA31H1, FOS, ZAN, DNMT1, FLNC, CTDSP1, ASIC2, LMTK3, BSN

Column: srep39831-s2.xls-Table_S9-Unnamed_5
Caption: Supplementary Tables
Genes (11): HLA-A, HLA-DRB5, HLA-F, HLA-DPA1, HLA-DQB1, HLA-DMB, HLA-DOA, HLA-DQB2, HLA-DPB1, HLA-DRB1, HLA-B
